Gene lists read by software from the paper's tables and supplementary files (Rummagene). Names were converted to human gene symbols, whatever the organism studied; row order is not kept.

Genes (11): ANGPT2 CD40 CXCL12 IGFBP1 IL1A IL1B IRS2 MRPL19 PRL PTGS2 VEGFA
Column: 41598_2024_58065_MOESM2_ESM.xlsx-STable_1_primer_list-Unnamed_0

Genes (758): A4GALT ABCA1 ABCA4 ABCA6 ABCA7 ABCA8 ABCC9 ABCG1 ABHD17C ABHD5 ABL1 ABLIM1 ABTB2 ACADS ACER3 ACO1 ACP3 ACSL4 ADAM33 ADAMTS4 ADAMTSL4 ADARB1 ADCY1 ADCY4 ADD3 ADGRA3 ADGRE2 ADGRF4 ADRA2C AGFG2 AKR1B1 AKR1B10 AKR1C1 AKR1C2 ALDH1A2 ALDH2 ANG ANGPT2 ANPEP ANTXR1 AREG ARHGAP28 ARHGEF4 ARRDC3 ARSG ARSL ASAH1 ASPHD2 ATP1B3 ATP8A1 ATP8B4 AVPI1 AXIN2 B4GALNT4 B4GALT1 BASP1 BCHE BCL2L11 BCL3 BDKRB1 BDKRB2 BHMT BMP2 BMPER BRD2 BSCL2 BTG1 C11orf91 C11orf96 C17orf58 C1GALT1C1 C1R C1RL C1S C1orf226 C20orf141 C3 C3AR1 C4B C9orf72 CACHD1 CACNA1G CACNA2D3 CALR CAMK1G CARD16 CARD18 CASP1 CASP5 CAST CATSPERZ CBFA2T3 CBLN1 CBX4 CCDC152 CCDC184 CCDC69 CCDC71L CCL11 CCL2 CCL7 CCL8 CCN4 CCN5 CCR7 CD14 CD248 CD274 CD302 CD38 CD40 CD46 CD58 CD59 CD68 CD7 CD74 CD83 CDA CDH20 CDH26 CDKN1C CDYL2 CEBPA CEBPB CEBPD CEMIP CEND1 CENPN CFD CFI CGA CH25H CHGB CHI3L1 CHRD CHST2 CHST7 CHSY1 CITED4 CLDN23 CLIC2 CLMP CLU CMIP CMSS1 CNIH4 CNKSR3 CNPY2 COL15A1 COL18A1 COL23A1 COL7A1 COLEC10 COLEC12 CPE CPXM1 CPXM2 CPZ CRABP2 CRELD2 CREM CRISPLD2 CRTC3 CSF3 CSF3R CSGALNACT1 CTSL CTSS CUL4B CXCL1 CXCL12 CXCL2 CXCL3 CXCL6 CXCL8 CXCR4 CXXC4 CYBA CYFIP2 CYP26B1 CYSLTR2 CYTL1 DCN DDI2 DEPDC7 DEPP1 DGKE DHCR7 DHRS3 DIRAS3 DLK2 DLL1 DLL4 DLST DMD DMXL2 DNAJB9 DNAJC12 DNAJC3 DNM1 DOK7 DPP10 DPP4 DRC10 DSEL DUSP1 DUSP10 DUSP4 ECE1 ECM1 EDEM2 EDNRB EFCC1 EFNA1 ELFN1 EMC7 EMID1 EMILIN2 EMP2 ENPEP ENPP1 ENPP2 EPB41L3 EPHA7 EPHB6 EPHX1 EREG ERO1A ERVMER34-1 ETV4 EVA1C F10 F13A1 FADS1 FAIM2 FAM167A FAM180A FAM20A FAM43A FAM89A FAP FBLN1 FCER1G FCMR FERMT1 FGF10 FGF7 FKBP10 FKBP11 FKBP2 FKBP7 FMNL1 FNDC3A FOLH1 FOSL2 FOXE1 FOXO1 FREM1 FREM2 FST FXYD1 FXYD5 GAB2 GABRE GADD45G GAGE12B GALNT15 GALNT2 GAS7 GBA1 GCH1 GDA GEM GFRA1 GGT5 GK GLA GLB1 GLIS1 GLT8D2 GLUL GNA15 GNAO1 GNG11 GNG2 GPC3 GPM6B GPR183 GPR78 GPX3 GRIA4 GRK5 GSE1 H3-7 H3C4 HAP1 HDAC4 HES6 HGF HIF1A HLA-DPB1 HLA-F HOXA1 HPSE2 HS3ST3B1 HS6ST1 HSD11B1 HSD17B8 HSP90B1 HSPA2 HTRA3 ICAM1 ID1 ID3 ID4 IER3 IFITM1 IFITM2 IFITM3 IFNAR2 IFNGR1 IGFBP1 IGFBP2 IGFBP3 IGFBP4 IGSF3 IL11 IL13RA2 IL15 IL18R1 IL19 IL1A IL1B IL1R1 IL24 IL33 IL33R IL36R IL4R IL6 INHBB IRAK2 ISM2 ITGA9 ITM2B ITPRIP JUP KCNAB1 KCNE4 KCNG2 KCNJ8 KCNK1 KCNK2 KCNK3 KCTD7 KIF5A KLF9 KLHL13 KREMEN1 LAG3 LAMA1 LAMA2 LAMC2 LBP LCP1 LDLR LEFTY2 LGMN LHB LIF LIPE LMAN1 LNX1 LPAR1 LPAR3 LPAR4 LRATD1 LRFN1 LRP11 LRPAP1 LRRC8E LRRN3 LSAMP LTBP1 LUM LXN LY6K LYPD3 MAFF MAGED4 MAML3 MAN1A1 MANF MAOA MAOB MAP3K5 MAP7 MAPK10 MAPK13 MASP1 MCC MEDAG MEGF10 MEIS1 MEOX1 METRNL MFSD12 MFSD2A MGST1 MILR1 MKLN1 MLKL MLPH MMD MME MMP1 MMP10 MMP19 MMP27 MMP7 MMP8 MOB3B MOCOS MRGPRF MT1F MT1X MT2A MYCL MYCN MYDGF MYLIP MYOCD MYPN N4BP3 NAMPT NAT14 NBL1 NBPF11 NDNF NETO1 NFIL3 NFKB2 NFKBIA NFKBIZ NHS NID2 NINJ1 NMNAT2 NOMO2 NOX4 NPPC NPTX1 NPTX2 NR4A1 NR4A2 NR4A3 NRG1 NTN1 NTRK1 NUCB2 NYAP1 OGFRL1 OPN1SW OSGIN2 OSMR OTULINL P4HA3 P4HB PAMR1 PAPPA PARM1 PC PCDH20 PCSK1 PCSK5 PDE10A PDE3B PDE4B PDE4D PDE7B PDGFRA PDGFRL PDIA3 PDIA4 PDIA5 PDIA6 PEMT PENK PFKFB4 PGGHG PGGT1B PGRMC1 PHEX PHF21B PHLDA1 PHLDB2 PHOSPHO2 PIANP PIK3R6 PIM1 PITPNC1 PITPNM1 PLAU PLAUR PLCL2 PLD1 PLEKHA5 PLPP3 PLTP PNP POC1B-GALNT4 PPARGC1A PPIB PPP2R1B PRDM1 PRDM8 PRL PRND PROCR PRRX1 PRRX2 PRTG PRXL2A PTGDR PTGER4 PTGES PTGFRN PTGS1 PTGS2 PTPRE PTPRN PTPRU PWWP3B QPCT RAB26 RAB31 RAB3D RADIL RAET1G RAI2 RALGPS2 RAMP1 RAMP3 RARRES1 RASD1 RASD2 RASGRP2 RASL10B RASL11B RASL12 RASSF4 RASSF8 RBKS RBM47 RBP1 RBP4 RCAN1 RCN3 RDH10 REN RETREG1 RGL3 RGPD5 RGS18 RGS2 RHOB RHOF RHOU RIN2 RIPOR3 RNASE4 RNF144A RNF182 RNF19A RNF24 ROR2 RORB RPS6KA3 RPSA2 RSPO3 RXFP1 S100A3 S100A4 S1PR3 SALL4 SAMD5 SARAF SAT1 SCARA3 SCARA5 SCML1 SCPEP1 SCUBE1 SDF2 SDF2L1 SDIM1 SDK1 SEC14L6 SECISBP2L SECTM1 SELENBP1 SEMA3A SEMA4D SERF1A SERINC2 SERPINB2 SERPINF1 SERTM2 SFRP1 SH2D1A SH2D2A SH3BP5 SH3PXD2B SHC3 SHC4 SIK1 SIK2 SLC10A6 SLC16A3 SLC16A4 SLC16A6 SLC22A17 SLC22A4 SLC23A2 SLC25A19 SLC26A6 SLC2A1 SLC2A6 SLC35G2 SLC39A14 SLC39A6 SLC39A8 SLC40A1 SLC44A1 SLC46A1 SLC46A3 SLC47A1 SLC67A1 SLC7A4 SLC7A8 SLCO2A1 SLCO4A1 SMIM3 SMOX SMPDL3A SMURF1 SNAP25 SNCA SNTB1 SNTG2 SOCS3 SOD2 SOX15 SP9 SPAG1 SPAG4 SPHK1 SPON1 SPTSSA SRGN SRPX2 SSC5D SST ST3GAL1 ST8SIA1 STAMBPL1 STAR STAT5B STC1 STEAP1 SULF2 SUSD6 SV2A SVIL SYNGR1 SYT9 TAC1 TBC1D2B TBX3 TCIM TCP10L TECR TENT5A TFAP2C TFPI TFPI2 TGFBI TGFBR3 TGFBR3L TGIF2-RAB5IF THBD THEMIS2 THSD7A TIMP3 TLCD1 TLE2 TLE3 TLE6 TM4SF1 TM7SF2 TMC1 TMED3 TMEM132A TMEM132B TMEM154 TMEM158 TMEM176A TMEM176B TMEM190 TMEM205 TMEM238 TMEM255B TMEM37 TMEM71 TMEM91 TMOD1 TNFAIP2 TNFAIP3 TNFRSF11B TNFSF10 TNFSF12-TNFSF13 TOB1 TOR1AIP2 TPBGL TPCN1 TPST1 TRABD2A TRPC4 TSKU TSPAN11 TSPAN12 TSPAN13 TSPAN33 TWIST1 TWIST2 TYMP UCN2 USP31 VEGFA VIT VWA1 WDR86 WIF1 WIPI1 WNT4 WT1 WTAP WWTR1 XPNPEP2 XYLT1 ZC3H12A ZCCHC17 ZDHHC14 ZNF20 ZNF254 ZNF546 ZNF626
Column: 41598_2024_58065_MOESM3_ESM.xlsx-STable2_all_DEGs-Supplementary_Table_S2_Differentially_expressed_genes_by_each_decidualization_stimulus

Genes (768): A4GALT ABCA1 ABCA6 ABCA7 ABCA8 ABCC3 ABCC9 ABCG1 ABHD17C ABHD5 ABI3BP ABL1 ABLIM1 ABTB2 ACADS ACER3 ACO1 ACP2 ACP3 ACSL4 ADAM15 ADAMTS4 ADAMTS5 ADAMTS8 ADAMTS9 ADAMTSL4 ADARB1 ADCY1 ADGRA3 ADGRE2 ADGRF4 ADH1B ADH4 ADIRF ADRA2C AGFG2 AGTRAP AIRE AKR1B1 AKR1C1 AKR1C2 ALDH1A2 ALDH1L1 ALDH2 ALOX5AP AMIGO3 ANG ANGPT2 ANPEP ANTXR1 APOC1 APOD APOE AREG ARHGAP20 ARL6IP5 ARSG ARSL ATOH8 ATP2A3 ATP6V0E1 ATP8A1 ATRNL1 AVPI1 B4GALT1 BASP1 BATF2 BCL2L11 BDKRB2 BMP2 BMPER BRD2 BSCL2 BTBD3 C11orf91 C11orf96 C1GALT1C1 C1R C1RL C1S C1orf21 C20orf141 C3 C9orf72 CACHD1 CACNA1G CACNA2D3 CAMK1G CARD16 CARD18 CAST CBLN1 CCDC184 CCDC54 CCDC69 CCDC71L CCL13 CCL2 CCL7 CCL8 CCN4 CCN5 CCR7 CD14 CD248 CD274 CD302 CD40 CD46 CD58 CD59 CD68 CD83 CDA CDH20 CDH26 CDKN1C CEBPA CEBPD CELF2 CEMIP CEND1 CES1 CFD CFI CGA CHD9 CHEK2 CHI3L2 CHPT1 CHRD CHRFAM7A CHST2 CHST7 CHSY1 CILP CIMAP1B CISH CITED4 CLDN23 CLIC2 CLMP CLSTN2 CLU CMIP CMSS1 CMTM8 CNFN CNKSR3 CNR1 COL15A1 COL18A1 COL23A1 COL24A1 COL4A6 COL7A1 COLEC10 COLEC12 CPXM2 CPZ CREB3L2 CREG1 CRELD2 CREM CRISPLD2 CRTC3 CRYGN CSF3 CSGALNACT1 CST11 CST2 CST5 CTNNB1 CTSB CTSL CUL4B CXCL1 CXCL12 CXCL2 CXCL3 CXCL6 CXCL8 CXCR4 CXXC4 CYBA CYFIP2 CYP1B1 CYP26B1 CYTL1 DCN DEPDC7 DEPP1 DHRS3 DIRAS3 DKK1 DNAJC12 DNER DOK7 DSEL DUSP1 ECE1 ECEL1 ECHDC3 EDEM2 EDN1 EDNRB EFNA1 ELFN1 ELMOD1 ELOVL3 EMC7 EMID1 EMILIN2 EMP2 ENPP1 ENTPD3 EOGT EPB41L3 EPHA4 EPHB6 EPHX1 EPYC ERBB3 ERBIN EREG ERO1A ERV3-1 ERVMER34-1 ESM1 EVA1C F10 F13A1 F3 FADS1 FAM167A FAM180A FAM20A FAM24B FAM89A FBLN1 FGFBP1 FKBP11 FKBP5 FKBP7 FMNL1 FNDC3A FOSL2 FOXE1 FOXO1 FREM1 FREM2 FXYD1 FXYD5 FZD4 GAB2 GABARAPL1 GABRE GADD45G GALNT15 GALNT2 GAS7 GBA1 GBGT1 GDA GFPT2 GGT5 GK GLA GLB1 GLIPR1 GLIS1 GLP2R GLT8D2 GLUL GMNN GNAO1 GNG11 GNG2 GNG4 GOLGA8K GPR155 GPR183 GPR78 GPX3 GREB1 GRIA4 GRK5 GSE1 GSTT2 H1-2 H1-4 H2AC15 H2BC11 H3C4 HAND2 HAP1 HDAC4 HFE HGF HIF1A HLA-DPB1 HLA-E HLA-F HLX HMOX1 HS3ST3A1 HS3ST3B1 HSD11B1 HSD17B13 HSD17B6 HSD17B8 HSPA2 HTRA3 ID1 ID2 ID3 ID4 IER3 IFI27 IFI35 IFI6 IFITM1 IFITM2 IFITM3 IFNGR1 IGF1 IGF2 IGFBP1 IGFBP3 IGFBP4 IL11 IL13RA2 IL15 IL18R1 IL19 IL1A IL1B IL1R1 IL1RN IL24 IL33R IL36R INAFM1 INHBB INSIG1 INSR INSRR IP6K3 IRS1 IRS2 ISM2 ITGA9 JADE3 JUP KCND2 KCNE3 KCNJ8 KCNK1 KCNK2 KCNK3 KCTD12 KCTD7 KIAA0408 KIAA1549 KIF5A KLF15 KLF9 KLHL13 KLHL15 KLHL23 KREMEN1 LAMA2 LAMC2 LBP LCP1 LDLR LEFTY2 LGMN LGR4 LIPE LNX1 LPAR1 LPAR3 LRATD1 LRIG1 LRPAP1 LRRC3 LRRC39 LSAMP LTBP1 LUM LY6K LYPD3 MAGED4 MAML3 MAMLD1 MANF MANSC1 MAOA MAOB MAP3K5 MAP7 MAPK10 MAPK13 MASP1 MC4R MCC MDFIC MEDAG MEGF10 MEIS1 MELTF METRNL MFSD2A MFSD6 MGST1 MGST2 MILR1 MLKL MLPH MMD MMP1 MMP10 MMP19 MMP27 MMP7 MMP8 MOB3B MOCOS MT1X MT2A MYCL MYDGF MYLIP MYO5A MYOCD MYPN MYZAP N4BP3 NAMPT NBL1 NCKIPSD NDNF NDP NDRG1 NDRG4 NEBL NECTIN3 NETO1 NFIL3 NFKBIA NID2 NINJ1 NIPAL2 NKAIN1 NKAPL NMNAT2 NNMT NOX4 NPFF NPR3 NPTX2 NR4A1 NR4A2 NR4A3 NRG1 NTN1 NTRK1 NYAP1 OGFRL1 OLFML2B OMD OSGIN2 OSMR OTULINL P2RY1 P4HA3 PAPPA PARM1 PC PCBP3 PCDH20 PCSK1 PCSK5 PDE10A PDE1A PDE3B PDE4B PDE4D PDE7B PDGFRA PDGFRL PDK4 PEMT PENK PF4V1 PFKFB4 PGGHG PHEX PHLDA1 PHOSPHO2 PI15 PID1 PIGZ PIK3R6 PIM1 PITPNM1 PLAGL1 PLAUR PLCL1 PLCL2 PLCXD2 PLD1 PLOD2 PLPP3 PNP PODNL1 POPDC3 POU2AF2 PPARGC1A PPIB PPP1R14C PPP2R1B PRDM1 PRL PRLR PROCR PRRG4 PRRX2 PRXL2A PTGER2 PTGER4 PTGES PTGS1 PTGS2 PTPRE PTPRN PTPRU PWWP3B PYGL QPCT RAB31 RAB3D RADIL RAET1G RAI2 RALGPS2 RAMP1 RAMP3 RARRES1 RASD1 RASGRP2 RASL10B RASL11B RASSF4 RBKS RBP1 RBP4 RCAN1 RDH10 REN RETREG1 RGCC RGL3 RGPD5 RGS11 RGS2 RHCG RHOB RHOU RIN2 RNASE4 RNF144A RNF157 RNF182 RNF19A ROR2 RORB RPS6KA3 RPSA2 S100A3 S100A4 S100A7 S1PR1 S1PR3 SALL4 SAMD11 SARAF SAT1 SCARA3 SCARA5 SCPEP1 SCUBE1 SCX SDC2 SDHAF4 SDIM1 SDK1 SDK2 SECISBP2L SECTM1 SELENBP1 SEMA3A SERF1A SERINC2 SERPINA3 SERPINB2 SERPING1 SERTM2 SETSIP SFRP2 SFTPB SGCB SGSH SGTB SH2D1A SH2D2A SH3BP5 SHC3 SHC4 SIK1 SIK2 SLA SLC10A6 SLC16A6 SLC19A2 SLC22A4 SLC25A19 SLC2A1 SLC2A12 SLC35G2 SLC37A3 SLC39A2 SLC39A6 SLC40A1 SLC44A1 SLC44A3 SLC46A2 SLC47A1 SLC7A2 SLC7A8 SLCO2A1 SMAD9 SMOX SMURF1 SNAI1 SNAP25 SNCA SOCS3 SOD2 SP9 SPAG1 SPAG4 SPARCL1 SPHK1 SPON1 SPP1 SPTSSA SQOR SRGN SRPX SRPX2 SST ST3GAL1 ST6GALNAC3 STAMBPL1 STAR STC1 STEAP1 STMND1 SULT1A4 SUMF2 SUSD6 SVIL SYNGR1 SYNJ2BP-COX16 SYT9 TAC1 TAS2R19 TBC1D2B TBX3 TCIM TCTN2 TENT5A TFAP2C TFPI TFPI2 TGFBR3 TGFBR3L TGIF2-RAB5IF TGM2 THBD THSD7A TIMP3 TLCD1 TLE2 TLE3 TLE6 TM4SF1 TM7SF2 TMC1 TMED5 TMEM132A TMEM132B TMEM154 TMEM158 TMEM179B TMEM190 TMEM255B TMEM37 TMEM45A TMEM71 TMEM91 TMOD1 TMPRSS11D TMT1A TNFAIP2 TNFAIP3 TNFRSF10A TNFRSF11B TNFRSF1B TNFSF10 TNNT3 TOB1 TOR1AIP2 TPCN1 TPST1 TRABD2B TREM1 TRIM61 TRMT44 TRPC4 TSKU TSPAN1 TSPAN11 TSPAN12 TSPAN13 TUBA4A TWIST1 TWIST2 TYMP UBE2QL1 UCN2 ULK4 URGCP-MRPS24 USP46 VCAN VEGFA VIT VWA1 WDR86 WIPF1 WIPI1 WNT16 WNT4 WT1 XPNPEP2 XYLT1 ZBTB16 ZC2HC1B ZC3H12A ZDHHC14 ZEB1 ZFP92 ZNF20 ZNF254 ZNF385A ZNF675
Column: 41598_2024_58065_MOESM3_ESM.xlsx-STable2_all_DEGs-Unnamed_1

Genes (1214): A2M ABHD14A-ACY1 ABI3BP ABRACL ACOT7 ACSL5 ACTA2 ACTB ACTC1 ACTG1 ACTG2 ACTN4 ACTR3 ADA2 ADAM12 ADAM19 ADAMTS16 ADAMTS17 ADGRA2 ADGRB2 ADGRD1 ADM2 ADPRH ADPRHL1 ADRA1B ADRA1D ADRA2A AFAP1L2 AFF3 AGMAT AGT AHNAK AJUBA AK5 AK8 AKAP12 AKAP5 AKR1E2 ALDH1B1 ALDH1L2 ALDH5A1 ALPK2 AMOTL2 AMZ1 ANAPC15 ANK2 ANKRD1 ANKRD13A ANKRD28 ANKRD36B ANLN ANO1 ANO4 ANO6 ANXA2 ANXA3 AOC3 AP1M2 APBA1 APBB2 APCDD1L APOBEC3B APOL1 APOL2 APOL6 ARHGAP1 ARHGAP10 ARHGAP11A ARHGAP18 ARHGAP19 ARHGAP23 ARHGAP25 ARHGAP26 ARHGAP31 ARHGAP42 ARHGAP6 ARHGDIB ARL15 ARL4C ARL9 ARMC9 ASB12 ASB3 ASF1B ASNS ASPM ASPN ATAD2 ATAD5 ATF3 ATP10A ATP10D ATP1A3 ATP1B1 ATP2B1 ATP8B1 ATRIP AURKA AURKB AVEN B3GALNT1 B3GALT1 B3GALT2 B3GLCT B4GALT6 BAIAP2L1 BBC3 BCAS4 BCAT1 BCL2L2-PABPN1 BDNF BEND6 BFSP1 BGN BHLHE41 BIRC5 BIVM BLM BLTP3A BMP3 BMP6 BMPR1B BOK BOP1 BRCA1 BRINP1 BRIP1 BUB1 BUB1B C11orf71 C11orf87 C12orf75 C15orf61 C17orf107 C18orf54 C1QTNF12 C1QTNF5 C1QTNF7 C1QTNF9B C1orf115 C1orf198 C21orf58 C2orf66 C3orf80 C5 C6orf132 C6orf163 C8orf34 C8orf58 CACNB1 CACNG4 CACNG6 CADM1 CADPS2 CALB2 CALD1 CALHM5 CALM2 CAMK1D CAMK2N2 CAMK4 CAP2 CAPN2 CARD10 CARMIL1 CAV1 CAV2 CAVIN1 CBLN2 CBS CCDC122 CCDC3 CCDC74A CCDC74B CCDC80 CCDC81 CCIN CCL5 CCN1 CCN2 CCNA1 CCNA2 CCNB1 CCNB1IP1 CCNB2 CCND1 CCNE2 CD200 CD44 CDC20 CDC25C CDC42EP1 CDC42EP3 CDC6 CDCA2 CDCA5 CDCA7 CDCA8 CDH10 CDH2 CDH24 CDH3 CDH4 CDH6 CDHR1 CDIN1 CDK1 CDK15 CDK6 CDKL1 CDKL5 CDKN3 CDT1 CEBPG CENPA CENPE CENPF CENPH CENPI CENPK CENPL CENPM CENPU CENPW CEP55 CEP72 CEP78 CERKL CERS1 CHAC1 CHAF1A CHAF1B CHN1 CHRM2 CHRNA9 CHTF18 CIART CIP2A CITED2 CKAP2 CKAP2L CKLF-CMTM1 CLDN1 CLDN6 CLEC14A CLIC3 CLMB CLN6 CLSPN CMBL CMKLR2 CNKSR2 CNN1 CNN2 CNTN1 CNTN3 CNTN5 COBLL1 COL11A1 COL12A1 COL13A1 COL21A1 COL4A1 COL5A3 COL6A1 COL8A2 COQ3 CORIN COTL1 COXFA4L2 CPA4 CPEB2 CPNE7 CREB3L1 CRIM1 CRIP2 CRYAB CSF2RB CSPG4 CSRP2 CST1 CTNNAL1 CUEDC1 CXCL10 CXXC5 CYP2U1 CYS1 CYTH3 DAAM1 DAAM2 DACT1 DACT3 DAPK1 DBF4B DBNDD2 DBP DCK DCLK2 DCLRE1B DDAH1 DDIAS DDIT3 DDX60 DDX60L DEPDC1 DEPDC1B DEPTOR DES DGCR6 DGKI DIAPH3 DISP2 DKK1 DKK2 DLGAP5 DMTN DNMT3B DNPH1 DOCK11 DOCK9 DOP1B DORIP1 DPF3 DPY19L2 DPYSL3 DSCC1 DSP DSTN DTL DUSP2 DUSP23 DUSP5 DYRK2 DYSF E2F1 E2F2 E2F7 EBF1 EDIL3 EFEMP1 EFHD1 EFNB1 EFR3A EGLN3 EGR2 EGR3 EHD1 EHD4 EIF4EBP1 ELFN2 ELL3 ELN ELOVL2 EMB EME1 EMP1 ENAH ENDOD1 EPHA5 EPPK1 ERAP2 ERBB2 ERCC2 ERCC6L ERICH2 ERICH5 ERRFI1 ESCO2 ESYT1 EVA1A EXTL1 EZH2 EZR F2RL1 FAAH FAAP24 FABP4 FABP5 FAHD2A FAM111B FAM171A1 FAM24B FAM53A FANCD2 FANCI FAR2 FARP1 FAT3 FAT4 FAXC FBF1 FBLL1 FBLN7 FBXL22 FERMT2 FES FGF1 FGF14 FGF5 FHDC1 FHL3 FIBIN FIGNL1 FILIP1L FLNA FLNC FLRT3 FLT1 FMN2 FMO2 FN1 FNDC10 FNIP2 FOSL1 FOXC2 FOXD1 FOXL1 FOXM1 FOXS1 FRAS1 FRMD4A FRY FRZB FSCN2 FSTL3 FUOM FUT8 FZD1 FZD2 FZD7 FZD8 GAB1 GABRA5 GADD45B GAL3ST4 GALNT13 GALNT17 GAS6 GATA6 GBP1 GBP2 GBP4 GCNT4 GDF5 GDF6 GDPD5 GINS1 GINS2 GJA5 GJC1 GJD3 GLI1 GLIPR2 GLS GLYATL2 GNAT1 GNG8 GOLGA8O GOLGA8Q GPC4 GPHRB GPR17 GPR27 GPR37 GPR68 GPT2 GRB10 GRIA1 GRIK2 GSG1 GTF2IRD2 GTSE1 GULP1 GYPC H1-5 H2AC20 H2AC7 H2BC12L H3C10 HACD1 HAPLN3 HAPLN4 HAS2 HASPIN HAUS5 HAUS7 HAUS8 HBEGF HCN1 HDAC5 HECTD2 HELLS HES4 HHAT HIC1 HIP1R HJURP HKDC1 HMCN1 HMGA2 HMGB2 HMGN2 HMMR HNRNPA1L3 HOXA13 HOXB7 HOXC9 HOXD9 HRK HROB HS3ST5 HSPB1 HSPB2 HSPB7 HSPG2 HTR1D HTR2B HUNK HYCC1 IARS1 ICA1L IER5 IFIT1 IFIT2 IGDCC4 IGFBP5 IGSF10 IL17D IL32 IL34 INA INAFM2 INHA INHBA INHBE INKA1 INKA2 INMT INSYN2B IPO5 IQCJ-SCHIP1 IQGAP3 IRAG1 ISLR2 ITGA10 ITGA11 ITGA3 ITGA4 ITGA6 ITGA7 ITGA8 ITGAV ITGB4 ITGBL1 ITIH3 ITIH4 IVNS1ABP JAG2 JAZF1 JCAD JCHAIN JDP2 JPH2 JUN KALRN KANK1 KBTBD11 KCNB2 KCND3 KCNG1 KCNH1 KCNH6 KCNMA1 KCNMB2 KCNMB4 KCNN2 KCNS3 KDM4D KHDRBS3 KIF11 KIF13B KIF14 KIF15 KIF17 KIF18A KIF18B KIF20A KIF20B KIF22 KIF23 KIF24 KIF26B KIF2C KIF4A KIFC1 KIRREL3 KIT KLF2 KLF5 KLF6 KLF7 KLHDC9 KLHL35 KNL1 KRT17 KRT18 KRT19 KRT34 KRT40 KRT8 KRTAP1-5 KRTAP2-3 KRTAP20-2 L1CAM LAMP3 LANCL3 LASP1 LBH LCLAT1 LDAF1 LEF1 LEPR LFNG LIG1 LIMK2 LIMS2 LINGO2 LMCD1 LMNTD2 LMO7 LMOD1 LOXL1 LOXL2 LOXL4 LPP LRIG3 LRRC1 LRRC17 LRRC2 LRRC20 LTC4S LURAP1L LYPD1 LYPD6 LYPD6B LYRM1 LZTS1 MAB21L1 MACROD2 MAD2L1 MAFB MAMDC2 MAN1C1 MAP1B MAP2 MAP3K20 MAP3K6 MAP3K7CL MAP6 MAPK11 MAPK15 MARK1 MARVELD2 MAST4 MATN3 MB21D2 MBOAT1 MCAM MCM10 MCM2 MCM5 MCU MCUB ME3 MEF2A MELK MET MGAT5 MGP MICAL2 MID1 MINDY2 MIPEP MITF MKI67 MKX MMP11 MMP16 MMP23B MMP24 MN1 MND1 MNMIP1 MNS1 MOXD1 MRM1 MSC MSH2 MSL3B MTCL1 MTFR2 MTHFD1 MTHFD2 MXRA5 MYBL1 MYBL2 MYC MYH10 MYH9 MYL12A MYL12B MYL9 MYLK MYO15B MYO1E MYO6 MYOF MYORG MYRF NACAD NADK2 NAP1L3 NAV2 NAV3 NCAM1 NCAPG NCAPH NCOA2 NCOR2 NDC80 NEDD9 NEFL NEFM NEGR1 NEIL3 NEK11 NEK2 NES NEXN NF2 NFIX NGF NHSL2 NIBAN1 NMI NMT2 NOPCHAP1 NOTCH1 NPAS1 NPBWR1 NPIPA3 NPM2 NPM3 NPPB NPW NR2F1 NR2F2 NREP NRGN NRL NRP2 NRXN3 NSMCE4A NTF3 NTM NUAK1 NUDT10 NUDT4 NUDT4B NUF2 NUPR1 NUSAP1 NUTM2B NXPH4 ODAD2 OLFM1 OLFML2A OLR1 OPCML OPRL1 OR2A1 OR2A7 OR2W3 ORC1 ORC6 OSBPL10 OSBPL3 OSR1 OTUB2 OXCT1 OXTR PABPC4L PADI1 PADI2 PAG1 PAK1 PALLD PALM PALM2AKAP2 PAQR4 PARD3 PARD3B PARD6G PASK PBX3 PCDH1 PCDH10 PCK2 PCLAF PCP4 PCSK6 PCSK7 PDC PDCL3 PDE5A PDE6B PDE8B PDGFA PDGFB PDLIM1 PDLIM2 PDLIM3 PDLIM5 PDLIM7 PDZD2 PDZD7 PDZRN3 PEA15 PEAK1 PEAR1 PER3 PFKP PHGDH PIMREG PIP4K2A PITPNM2 PKMYT1 PKNOX2 PLA2G1B PLAAT4 PLD6 PLEKHA4 PLEKHA6 PLEKHF2 PLEKHH2 PLGLB1 PLGLB2 PLK1 PLK4 PLN PLP2 PLPP4 PLS3 PLXDC1 PLXDC2 PLXNC1 PNMA6A POC1A PODN POLR1E POLR1F POLR1G POLR3G POPDC2 POSTN PPDPF PPFIBP1 PPIH PPL PPP1R12B PPP1R13L PPP1R14A PPP1R3B PPP1R3C PRAG1 PRC1 PRDX6 PRELP PREX2 PRICKLE1 PRIM2 PRKD1 PRKG1 PRR11 PRR15 PRR16 PRR5 PRR5L PRSS12 PRSS23 PRUNE2 PSAT1 PSD2 PSMB9 PTCHD4 PTGES3L-AARSD1 PTGR3 PTMS PTN PTPN21 PTTG1 PTX3 PUS7 PXDC1 PXN RAB3B RAB40B RACGAP1 RAD51 RAD51AP1 RAD54L RAMACL RAPGEF1 RAPGEF3 RARRES2 RASA4 RASA4B RASGRF2 RASGRP1 RASGRP3 RASSF2 RBBP8 RBP3 RCAN2 RECK RECQL4 RENBP RFC3 RFC5 RFLNB RGMB RGS4 RGS7BP RGS9 RHO RHOBTB1 RMI2 RNASEH2A RNASEH2B RNF125 RNF138 RNF150 RNF224 ROR1 RPL36A-HNRNPH2 RPP25 RPP40 RRAD RRM2 RSKR RSU1 RTN4IP1 RTN4R RUMY3 RUMY4 RUNX1 S100A10 SACK1D SACS SAMD4A SAPCD2 SARDH SCN2A SCN9A SCUBE3 SCX SEL1L3 SEMA3C SEMA3D SEMA5A SEMA6D SEMA7A SERPINB7 SERPINE1 SERPINE2 SERTAD4 SESN2 SESN3 SFRP4 SGCD SGCG SGO2 SH2D5 SH3BGR SH3BGRL SH3BGRL3 SH3BP4 SH3GL2 SH3RF1 SH3RF2 SHCBP1 SHISA2 SHISA9 SHROOM2 SHROOM3 SIGLEC15 SIPA1L1 SIPA1L2 SKA1 SKA3 SKP2 SLC12A4 SLC12A7 SLC16A7 SLC1A4 SLC20A2 SLC22A15 SLC2A11 SLC37A1 SLC38A1 SLC38A2 SLC38A4 SLC4A4 SLC6A9 SLC7A3 SLC7A5 SLC8A1 SLC9A3 SLIT2 SMAD6 SMAGP SMC4 SMCO4 SMN2 SMTN SNCG SORBS1 SORCS2 SOX5 SOX6 SOX8 SPAG5 SPARC SPATA9 SPC24 SPC25 SPDL1 SPIN4 SPINT2 SPOCD1 SPOCK1 SPSB1 SRD5A1 SRRM3 SSPN SSTR1 ST6GALNAC5 ST8SIA4 STARD8 STEAP3 STIL STK17B STMN3 SUGCT SULF1 SUV39H1 SYCE2 SYDE2 SYNE1 SYNE3 SYNPO SYNPO2 SYPL2 SYT1 SYT14 SYT16 SYT7 SYTL2 SYTL5 TACC3 TACSTD2 TAFA2 TAGLN TAMALIN TBC1D16 TBC1D2 TCEAL4 TCF19 TCF7L2 TEDC1 TENT5B TENT5C TES TET1 TET3 TFAP2A TGFB1I1 THBS1 THSD1 TIAM1 TIMM23B TINAGL1 TJP2 TK1 TLE1 TLE4 TLL1 TMEFF1 TMEM130 TMEM160 TMEM171 TMEM178A TMEM178B TMEM200A TMEM221 TMEM267 TMEM278 TMEM47 TMEM54 TMEM88 TMPO TNC TNFRSF12A TNFRSF19 TNFSF18 TNFSF4 TNIK TNNT2 TNS1 TOP2A TP53I3 TPD52L1 TPM1 TPM2 TPM4 TPX2 TRAF5 TRAIP TRAK1 TRANK1 TRERF1 TRHDE TRIB2 TRIB3 TRIM22 TRIM45 TRIM6-TRIM34 TRIP13 TROAP TRPV2 TSC22D3 TSHZ1 TSNARE1 TSPAN2 TSSK6 TTC27 TTK TUBA1A TUBA1B TUBA1C TUBB TUBB2A TUBB2B TUBB6 TUFT1 TXNIP TYMS UACA UBA7 UBE2C UBL3 UCP2 UHRF1 ULBP3 UNC13A UNC5B UPK1A USP1 USP53 VAMP8 VASH2 VASP VCL VEGFC VGLL3 VIM VRK1 WARS1 WDR1 WDR41 WDR62 WEE1 WFDC1 WNK4 WNT11 WTIP WWC3 XPOT XRCC2 YEATS4 YWHAH ZBED3 ZBTB46 ZCWPW1 ZFHX4 ZNF177 ZNF185 ZNF365 ZNF367 ZNF385C ZNF436 ZNF488 ZNF530 ZNF575 ZNF608 ZNF695 ZNF703 ZNF704 ZNF804A ZNF805 ZNF85 ZNF93 ZWILCH ZWINT
Column: 41598_2024_58065_MOESM3_ESM.xlsx-STable2_all_DEGs-Unnamed_5

Genes (1456): A2M AADAT AARS1 ABCA10 ABCB1 ABHD2 ABRACL ACOT1 ACP5 ACSL5 ACSS1 ACTA2 ACTC1 ACTG1 ACTG2 ACTN1 ACTN4 ACTR1B ACVRL1 ADAM11 ADAM12 ADAM19 ADAMTS12 ADAMTS16 ADAMTS19 ADGRA2 ADGRB2 ADGRD1 ADGRL2 ADGRL3 ADM2 ADPRH ADPRHL1 ADRA1B ADRA1D ADRA2A AFAP1L2 AFF3 AGAP2 AGT AHNAK AHRR AJUBA AK5 AKAP12 AKAP5 AKNA ALDH1B1 ALDH1L2 ALX1 AMER1 AMT ANAPC15 ANGPTL4 ANK2 ANKRD1 ANKRD13A ANKRD34A ANKRD36B ANLN ANO1 ANO4 ANXA3 AOC2 AP1M2 APBA1 APBB2 APCDD1L APOBEC3B APOL1 APOL2 APOL6 ARHGAP1 ARHGAP10 ARHGAP11A ARHGAP18 ARHGAP19 ARHGAP22 ARHGAP23 ARHGAP25 ARHGAP26 ARHGAP31 ARHGAP33 ARHGAP42 ARHGAP6 ARHGDIB ARHGEF10 ARID5A ARL15 ARL4C ARL9 ASAP2 ASB12 ASB3 ASF1B ASIC3 ASNS ASPM ATAD2 ATAD5 ATF3 ATG14 ATP10A ATP11C ATP1B1 ATP23 ATP2B1 ATP8B1 ATXN7L2 AURKA AURKB B3GALNT1 B3GALT1 B3GALT2 B3GLCT B4GALT6 BACE2 BAIAP2L1 BBC3 BCAT1 BCKDHA BCL2L12 BCL2L2-PABPN1 BDNF BEND6 BEX2 BEX5 BGLAP BGN BHLHE40 BHLHE41 BID BIRC5 BLM BMERB1 BMP6 BMPR1B BOK BOP1 BRCA1 BRINP1 BRIP1 BTN3A1 BTN3A3 BUB1 BUB1B C11orf71 C11orf87 C12orf75 C17orf107 C19orf73 C1QTNF7 C1QTNF9B C1orf115 C1orf174 C1orf198 C21orf140 C21orf58 C21orf91 C3orf80 C5 C5orf34 C6orf132 C6orf141 C8orf58 C9orf40 CABLES1 CACNA1C CACNA2D1 CACNB1 CACNG4 CADM1 CADPS2 CALB2 CALM2 CAMK1D CAMK2N2 CAMK4 CAP2 CAPN2 CAPN6 CARD10 CARMIL1 CARS1 CASKIN1 CAV1 CAV2 CAVIN1 CBLN2 CBS CCDC121 CCDC14 CCDC146 CCDC28B CCDC3 CCDC74A CCDC8 CCDC80 CCDC81 CCIN CCN1 CCN2 CCNA1 CCNA2 CCNB1 CCNB1IP1 CCNB2 CCND1 CCND2 CCNE2 CCNJL CD109 CD163L1 CD200 CD34 CD44 CDC20 CDC25A CDC25C CDC42EP1 CDC42EP3 CDC42EP5 CDC6 CDCA2 CDCA3 CDCA5 CDCA7 CDCA8 CDH10 CDH2 CDH24 CDH3 CDH4 CDH5 CDH6 CDHR1 CDK1 CDK15 CDK6 CDKL5 CDKN3 CDT1 CEBPG CEMP1 CENPA CENPE CENPF CENPH CENPI CENPK CENPL CENPM CENPU CENPW CEP55 CEP78 CERKL CERS1 CFAP58 CHAC1 CHAF1A CHDH CHN1 CHODL CHRM2 CHST1 CHTF18 CIART CIP2A CIT CKAP2 CKAP2L CKLF-CMTM1 CLDN1 CLDN11 CLDN6 CLEC14A CLEC18A CLIC3 CLMB CLN6 CLSPN CMKLR2 CNGA1 CNIH3 CNN1 CNN2 CNN3 CNTFR CNTN1 CNTN3 CNTN5 COBLL1 COL11A1 COL12A1 COL13A1 COL14A1 COL16A1 COL1A1 COL21A1 COL26A1 COL27A1 COL4A1 COL5A3 COL6A1 COL6A2 COL6A3 COL6A6 COL8A2 COPG2 CORIN CORO2B CORT COXFA4L2 CPA4 CPEB2 CPNE7 CRABP2 CREB3L1 CRIM1 CRYGS CSF2RB CSPG4 CSRP2 CST6 CTAGE8 CTNNAL1 CUEDC1 CXCL10 CXCL16 CXXC5 CYP2U1 CYTH2 CYTH3 DAAM2 DACH1 DACT3 DAPK1 DBF4B DBP DCK DCLK2 DCLRE1B DDAH1 DDB2 DDIAS DDIT3 DDX43 DEPDC1 DEPDC1B DEPTOR DES DGCR6 DGKI DHFR DHRS11 DHX35 DIAPH3 DISC1 DKK2 DLC1 DLGAP5 DLX5 DNMBP DNMT3B DOCK1 DOCK10 DOCK11 DOCK2 DOCK9 DOK3 DOK5 DORIP1 DPF3 DPY19L2 DPYSL3 DRAM1 DSCC1 DSP DTL DTWD2 DTX4 DUSP14 DUSP2 DUSP23 DUSP5 DUSP6 DYRK2 DYSF E2F1 E2F2 E2F7 EBF1 EDIL3 EDNRA EEPD1 EFNB1 EFNB2 EFNB3 EFR3A EGF EGR1 EGR2 EGR3 EHBP1L1 EHD1 EHD4 EIF3CL EIF4EBP1 ELFN2 ELN ELOVL2 EMB EME1 EMX2 ENAH ENDOD1 EPHA2 EPHA5 EPHB2 EPHB3 EPPK1 ERAP2 ERCC2 ERCC6L ERRFI1 ESCO2 ESPL1 ESYT1 ETHE1 ETNK2 ETS1 ETV1 ETV5 EVA1A EVC EVL EXO1 EXOSC5 EXT1 EXTL1 EZH2 EZR F2R F2RL1 F2RL2 FAAH FAAP100 FABP4 FABP5 FAF1 FAHD2A FAM111B FAM117B FAM133A FAM149A FAM167B FAM169A FAM171A1 FAM181B FANCA FANCD2 FANCG FANCI FAR2 FARP1 FAT1 FAT3 FBLL1 FBN2 FBXL22 FBXO34 FBXO5 FCHSD2 FDXR FGF1 FGF5 FGFBP3 FGFR1 FHDC1 FHL2 FHL3 FHOD1 FIBIN FIGNL1 FILIP1L FIRRM FLI1 FLNA FLNC FLRT3 FLT1 FMN2 FMO2 FN1 FNIP2 FOSL1 FOXC2 FOXL1 FOXM1 FOXS1 FRMD4A FRMD6 FRY FRZB FSCN2 FTCDNL1 FUT8 FZD2 FZD7 FZD8 GAB1 GABRA5 GADD45B GAL3ST4 GALNT12 GALNT13 GALNT17 GARRE1 GAS6 GATA6 GBP1 GBP2 GBP3 GBP4 GBP7 GCNA GCNT4 GDF15 GDF5 GDF6 GDPD5 GGCT GINS1 GINS2 GINS4 GJA1 GJA5 GJC1 GLI1 GLIPR2 GLS GNAT1 GNB3 GNG8 GNPTAB GNRH1 GOLGA6L9 GOLGA8O GPC1 GPER1 GPHRB GPR143 GPR37 GPR39 GPR68 GPRC5A GPSM3 GPT2 GRB10 GREM1 GREM2 GRIA1 GRIA3 GRIK2 GRIP1 GTF2IRD2 GTSE1 GUCY1A1 GUCY1B1 GULP1 GYPC GYPE H1-5 H2AC13 H2BC9 H3C13 HACD1 HACD2 HACD4 HADH HAPLN3 HAS2 HASPIN HAUS5 HAUS7 HAUS8 HBEGF HCN1 HDAC5 HEBP1 HECTD2 HELLS HENMT1 HERC5 HES1 HHAT HIC1 HIRIP3 HJURP HKDC1 HMCN1 HMGA2 HMGB2 HMGN2 HMMR HOXA10 HOXA13 HOXC8 HOXC9 HOXD3 HOXD9 HRK HROB HS3ST5 HSD17B2 HSPB1 HSPB2 HSPB7 HSPE1-MOB4 HTR1D HTR2B HUNK HYCC1 IARS1 ICA1L IER2 IER5 IFFO2 IFIT1 IFIT2 IGDCC4 IGF2BP3 IGFBP5 IL18BP IL27RA IL32 IL34 IMPDH2 INA INAFM2 INHA INHBE INKA1 INKA2 INMT INPP5J INSYN2B IPO5 IQCJ-SCHIP1 IQCN IQGAP3 IRAG1 ISLR2 ISM1 ITGA10 ITGA11 ITGA3 ITGA4 ITGA6 ITGA7 ITGAV ITGB4 ITGBL1 ITIH3 ITM2A ITPRID2 IVNS1ABP JAG2 JAM2 JAZF1 JCHAIN JDP2 JPH2 JUN KANTR KAZN KBTBD11 KCNB2 KCND3 KCNE2 KCNG1 KCNH1 KCNMA1 KCNMB2 KCNMB4 KCNN2 KCNS3 KCTD15 KCTD16 KDM1B KHDRBS3 KICS2 KIF11 KIF14 KIF15 KIF17 KIF18A KIF18B KIF20A KIF20B KIF22 KIF23 KIF26A KIF26B KIF2C KIF4A KIFC1 KIRREL3 KIT KLF11 KLF16 KLF2 KLF5 KLF7 KLHL35 KLHL5 KNL1 KRT17 KRT18 KRT19 KRT34 KRT40 KRT8 KRTAP1-5 KRTAP2-3 KRTAP20-2 L1CAM LAMP3 LANCL3 LASP1 LBH LCA5 LCLAT1 LCNL1 LDAF1 LDB2 LEPR LFNG LIF LIG1 LIMA1 LIMCH1 LIMK2 LIMS2 LINGO2 LMCD1 LMNA LMO7 LOXL1 LOXL2 LOXL4 LPAR2 LPP LPXN LRATD2 LRIG3 LRRC1 LRRC17 LRRC2 LRRC8C LRRN1 LTB4R LTBP4 LURAP1L LYPD1 LZTS1 MACF1 MACROD2 MAD2L1 MAMDC2 MAN1C1 MAP3K14 MAP3K20 MAP3K7CL MAP6D1 MAPK11 MARK1 MAST4 MASTL MATN3 MAZ MB21D2 MBOAT1 MCM10 MCM2 MCM4 MCM5 MCM7 MCU MDGA1 ME3 MEF2A MEF2B MEGF6 MELK MEST METAP1 MEX3B MGAT3 MGAT5 MICAL2 MID1 MINDY2 MINDY4 MIPEP MKI67 MLLT3 MMP11 MMP16 MMP23B MMP24 MN1 MND1 MNMIP1 MNS1 MOXD1 MSC MSH2 MTCL1 MTHFD1 MTHFD1L MTHFD2 MXRA5 MYBL1 MYBL2 MYC MYH10 MYH9 MYL12A MYL5 MYL9 MYLK MYO15B MYO1B MYO1E MYOF MYORG MYOZ1 MYRF MZT2A NAALADL2 NAB2 NADK2 NAP1L3 NAV2 NAV3 NCAM1 NCAM2 NCAPD2 NCAPD3 NCAPG NCAPH NCKAP5 NCOR2 NDC80 NDST1 NEDD9 NEFL NEFM NEGR1 NEIL3 NEK11 NEK2 NEK7 NEMP1 NEO1 NES NEURL1B NEXN NF2 NFE2L3 NFIX NFKBID NGF NHSL2 NIBAN1 NIPAL1 NLE1 NLGN1 NME2 NMI NMT2 NOTCH1 NPAS1 NPBWR1 NPIPA2 NPIPA3 NPIPA5 NPM1 NPM2 NPM3 NPPA NPPB NPTXR NPW NR2F1 NR2F2 NR3C1 NR3C2 NREP NRGN NRP2 NRXN3 NSMCE4A NT5DC1 NT5M NTF3 NTM NTN4 NUAK1 NUDT10 NUDT14 NUDT4B NUF2 NUPR1 NUSAP1 NXPH4 OBSCN OCIAD2 ODAD2 OIP5 OLFM1 OLFM2 OLFML2A OLR1 OMA1 OPCML OR2A7 ORC1 ORC6 OSBPL1A OSBPL3 OSBPL7 OSR1 OXTR PABPC1L PABPC4L PACS1 PADI1 PADI2 PAFAH1B3 PAG1 PAK1 PALLD PALM PALM2AKAP2 PARD3 PARD3B PARD6G PBK PBX3 PCDH1 PCDH10 PCDH18 PCDH7 PCED1B PCK2 PCLAF PCNA PCP4 PCSK6 PCSK7 PCSK9 PDC PDCD2L PDE4DIP PDE5A PDE6B PDE8B PDGFA PDGFB PDGFC PDLIM2 PDLIM3 PDLIM5 PDLIM7 PDZD2 PDZD7 PDZRN3 PEAK1 PEAR1 PEG10 PELI1 PER3 PFKFB2 PFKP PFN4 PGM5 PHGDH PHLDA2 PHLDA3 PHLPP1 PHTF2 PIK3R1 PIMREG PIP4K2A PIP5K1B PITX1 PITX2 PKMYT1 PKNOX2 PLA2G1B PLA2G4A PLAAT4 PLD6 PLEC PLEKHA4 PLEKHG2 PLEKHG4 PLGLB2 PLK1 PLK2 PLK3 PLK4 PLPP1 PLPP4 PLS3 PLXDC1 PLXNC1 PMAIP1 PNMA6A PNMA8A POC1A PODN POLA2 POLH POLQ POLR1E POLR3G POMK POPDC2 POSTN POU2F2 POU6F1 PPAN-P2RY11 PPARGC1B PPM1E PPP1R12B PPP1R13B PPP1R13L PPP1R14A PPP1R3B PPP1R3C PRAG1 PRC1 PRDX6 PRELP PREX2 PRICKLE1 PRIM2 PRKAG2 PRKG1 PRPH2 PRPS1 PRR11 PRR15 PRR16 PRR5 PRR5L PRSS12 PRSS23 PRSS35 PRX PSAT1 PSD2 PSMB9 PSMC3IP PSRC1 PTCHD4 PTGIS PTGR3 PTHLH PTMS PTN PTPRD PTTG1 PTX3 PUS7L PXDC1 PXN PYCR1 QTMAN RAB3B RAB3IP RAB40B RAC2 RACGAP1 RAD51 RAD51AP1 RAD54L RAMACL RAPGEF1 RAPGEF3 RARRES2 RASA4 RASA4B RASAL2 RASGRF2 RASGRP1 RASGRP3 RASSF2 RBBP8 RBM3 RBP3 RBP5 RCAN2 RCOR2 RECK RECQL4 REEP4 RFC3 RFC5 RFLNB RGMB RGS10 RGS19 RGS3 RGS4 RGS7 RHNO1 RHO RHOBTB1 RIMS3 RMI2 RNASEH2A RNASEH2B RND3 RNF150 RNF224 ROBO2 ROBO3 ROR1 RPP25 RRAD RRM2 RSKR RTN4IP1 RTN4R RUMY3 RUMY4 RUNDC3B RUNX1 RUSC2 S100A10 SACK1D SACS SAMD12 SAMD4A SAPCD2 SARDH SAXO3 SCAI SCN2A SCN8A SCN9A SCUBE3 SCX SDC1 SDC4 SEL1L3 SELENOH SEMA3C SEMA3D SEMA5A SEMA6A SEMA6D SERPINB7 SERPINE1 SERPINE2 SERTAD4 SESN3 SETBP1 SFRP4 SGCD SGCG SGF29 SGO1 SGO2 SH2B3 SH2D4A SH2D5 SH3BGR SH3BP1 SH3BP4 SH3GL2 SH3RF1 SH3RF2 SHB SHCBP1 SHISA2 SHISA9 SHLD1 SHMT2 SHROOM2 SHTN1 SIGLEC15 SIPA1L1 SIPA1L2 SIRT5 SKA3 SKP2 SLC12A4 SLC12A7 SLC16A7 SLC1A4 SLC1A5 SLC20A1 SLC20A2 SLC25A37 SLC2A11 SLC35F3 SLC37A1 SLC38A1 SLC38A2 SLC38A5 SLC4A4 SLC6A9 SLC7A1 SLC7A3 SLC7A4 SLC7A5 SLC8A1 SLIT2 SLIT3 SMAD3 SMAD7 SMAGP SMARCAL1 SMC4 SMCO4 SMURF2 SOBP SOCS1 SOCS2 SORBS1 SORCS2 SOX12 SOX6 SOX8 SP110 SPAG5 SPARC SPATA9 SPC24 SPC25 SPDL1 SPECC1 SPEG SPIN4 SPINT2 SPMIP6 SPOCK1 SPRED2 SPRY1 SRD5A1 SRGAP2C SSBP4 SSPN SSTR1 ST20-MTHFS ST6GALNAC5 ST8SIA4 STEAP3 STIL STING1 STK17B STK32B STMN3 SULF1 SULT1C4 SUV39H1 SYCE2 SYDE2 SYNE3 SYNPO SYNPO2 SYNPO2L SYPL2 SYT1 SYT16 SYT7 SYTL2 SYTL5 TACC3 TACSTD2 TAFA2 TAGLN TBC1D2 TCEA1 TCF19 TEDC2 TENM3 TENM4 TENT5B TES TET1 TET3 TFAP2A TGFB1I1 THBS1 THG1L THSD1 THSD4 TIAM1 TIMM23B TINAGL1 TJP2 TK1 TLE4 TLL1 TMEM117 TMEM119 TMEM130 TMEM171 TMEM178A TMEM178B TMEM200A TMEM221 TMEM237 TMEM26 TMEM267 TMEM278 TMEM44 TMEM47 TMEM54 TMPO TMTC2 TNC TNFRSF12A TNFRSF14 TNFRSF19 TNFSF18 TNFSF4 TNIK TNNT2 TNS1 TNXB TOP1MT TOP2A TOX TP53 TP53I3 TP53INP1 TP53TG3D TPD52L1 TPM1 TPM2 TPX2 TRAF5 TRAIP TRAK1 TRAM2 TRANK1 TRERF1 TRHDE TRIB2 TRIB3 TRIM22 TRIM47 TRIM58 TRIM59 TRIM6-TRIM34 TRIOBP TRIP13 TROAP TSC22D1 TSEN34 TSHZ1 TSNARE1 TSPAN2 TTC33 TTK TUBA1B TUBA8 TUBB2A TUBB2B TUBB6 TUFT1 TXNIP TYMS UACA UAP1L1 UBA7 UBE2C UBL3 UBXN11 UCP2 UGCG UHRF1 UNC13A UNC5B UPK1A USP1 USP42 USP49 USP53 UTP25 VAMP8 VASH2 VASP VCL VEGFC VGLL3 VIM VIPR2 VRK1 VSIR WARS1 WDFY1 WDR41 WDR62 WEE1 WFDC1 WNK4 WNT11 WNT2 WRN WTIP WWC3 XPOT XRCC2 YARS1 YEATS4 YWHAH ZBED3 ZBTB12 ZBTB46 ZCCHC18 ZCWPW1 ZFHX4 ZFP14 ZFP69B ZFYVE9 ZGLP1 ZMAT3 ZNF16 ZNF185 ZNF347 ZNF367 ZNF385C ZNF436 ZNF443 ZNF469 ZNF575 ZNF608 ZNF667 ZNF703 ZNF704 ZNF775 ZNF804A ZNF853 ZNF93 ZSWIM4 ZWILCH ZWINT
Column: 41598_2024_58065_MOESM3_ESM.xlsx-STable2_all_DEGs-Unnamed_6

Paper: PMC10987566 (part 1 of 4)
